Paper: PMC12109469
Source: Rummagene, which extracts columns of genes from supplementary tables. Genes are given as human symbols even where the study used another organism, and not in the table's order.

Column: JHA2-6-e70067-s001.docx-0-ALK
Genes (30): ASXL1, BRAF, CCND1, CCR7, CDKN2A, COL6A6, DNMT3A, EOMES, FAS, FOXP3, GRK4, IDH2, KDM6A, KMT2D, MAPK1, MLH1, NCOA2, NOTCH1, PBRM1, PDGFRA, PKNOX2, PRF1, RBM10, RYR2, SH2D1A, SOS1, STAT3, TET2, TTN, WT1

Column: JHA2-6-e70067-s001.docx-0-ANKRD50
Genes (30): ATM, BCL2L1, BRD4, CD274, CDKN2B, CSF1R, DUSP4, ERBB2, FBXW7, GATA1, HLA-DQA1, ING1, KDR, KMT2E, MAPK8, MSH2, NCOA4, NOTCH2, PBX1, PHIP, PLXNA2, PTEN, RET, SCN1A, SHOC2, SPRED1, STK11, TLR7, U2AF1, XIAP

Column: JHA2-6-e70067-s001.docx-0-ANO10
Genes (30): ATP4A, BCOR, CALR, CDC73, CEBPA, CSF3R, ECE1, ERBB3, FCGBP, GATA2, HLA-DQB2, ITIH6, KIF5B, KRAS, MAPK14, MSH6, NCOR2, NRAS, PCDHA8, PICK1, PMS2, PTPN11, RICTOR, SEC62, SLC10A6, SREBF1, STX11, TLR8, UNC13B, ZRSR2

Column: JHA2-6-e70067-s001.docx-0-AP3B1
Genes (28): ATP9A, BCORL1, CASK, CDH1, CEP85, CTNNB1, EFNA4, ERBB4, FGFR2, GNAQ, HNF1A, IKBKG, JAK1, KIR2DL4, LYST, MDM2, NT5DC3, PDCD1, PIK3CA, PNISR, RAB27A, ROS1, SETBP1, SLC29A3, SRSF2, STXBP2, TP53, UNC13D

Column: JHA2-6-e70067-s001.docx-0-ARAF
Genes (28): ATRX, BIRC3, CBL, CDK6, CHEK2, DKK2, EGFR, ETV6, FGFR3, GNAS, HRAS, JAK2, KIT, MAP2K1, MDM4, MYC, NF1, NTRK1, PDCD1LG2, PIK3CD, POLD1, RAF1, RPS6, SETD2, SMAD6, ST8SIA1, TAP2, VCL

Column: JHA2-6-e70067-s001.docx-0-ARID1B
Genes (29): B2M, CDKN1A, CHMP1A, DNAH7, EMSY, EZH2, FLT3, GPR15, GREB1L, IDH1, KDM5A, KMT2B, LRTM3, MAP3K1, MET, MYD88, NFKB1, PAX5, PDCD2, PIK3R2, POLE, RB1, RUNX1, SF3B1, SMPD1, STAG2, TERT, TSC1, VEGFA
